Paper: PMC8111347
Source: Rummagene, which extracts columns of genes from supplementary tables. Genes are given as human symbols even where the study used another organism, and not in the table's order.

Column: jvms-83-637.nxml--Gene
Caption: aggrecan (ACAN); collagen1α1 (Col1A1); and the housekeeping gene GAPDH were designed using Primer3Plus (http://primer3plus.com/cgi-bin/dev/primer3plus.cgi; **Table 2**)  Primer sequences for the real-time polymerase chain reaction testingMMP2Reverse:MMP3MMP7MMP8MMP9MMP13MMP14ADAMTS4ADAMTS5TIMP1TIMP2TIMP3Col1A1ACANGAPDH
Genes (14): ADAMTS4, ACAN, TIMP1, MMP13, ADAMTS5, TIMP3, GAPDH, TIMP2, MMP3, MMP2, MMP9, MMP8, MMP14, MMP7
